Source: Rummagene, which extracts columns of genes from supplementary tables. Genes are given as human symbols even where the study used another organism, and not in the table's order.

Genes (11): CXCL9, CCL2, CCL4, CXCL5, CXCL3, CXCL8, CCL11, CXCL2, CXCL1, CCL3, CX3CL1
Column: fimmu-09-02529.nxml--M1_macrophages
Caption: M**1**  Chemokines differentially produced by M1 and M2 macrophages and their role in cell recruitmentChemokinesCXCL13CCL1CCL16CCL17CCL18CCL22CCL24

Genes (7): CCL17, CCL1, CCL22, CCL16, CCL24, CXCL13, CCL18
Column: fimmu-09-02529.nxml--Unnamed_2
Caption: M**1**  Chemokines differentially produced by M1 and M2 macrophages and their role in cell recruitmentChemokinesCXCL13CCL1CCL16CCL17CCL18CCL22CCL24

Paper: PMC6220043
